Paper: PMC4980485
Gene lists read by software from the paper's tables and supplementary files (Rummagene). Names were converted to human gene symbols, whatever the organism studied; row order is not kept.

Column: ncomms12498-s9.xlsx-Sheet1-Supplementary_Data_8_Differentially_expressed_genes_between_responders_and_non-responders
Caption: Supplementary Data 8Mutations detected in pre-malignant (DCIS) samples from BRC15
Genes (44): ORM1 SLC30A8 MMP1 ABCA12 BMP4 DNER IL17REL FUT3 KCNJ3 LY6E FUT6 FCRLB PNMA5 KCNF1 QDPR KLHDC7A AQP5 CRISP3 OTOGL NTNG1 NPY1R CST4 DCD CALML5 CDHR3 TRPM5 SPTSSB MRPS30 SLC28A3 LBP PPP1R1C NSG2 STK32B KCNC2 SCGB3A1 PIP FAM3B NRSN1 HDC KLK11 TAGLN3 STEAP4 PPP1R1B UPK1A

Column: ncomms12498-s3.xls-Sheet1-Unnamed_7
Caption: Supplementary Data 2Protein-coding (tier1) SNVs and Indels
Genes (1496): FAT3 LMO7 PPP2R1A HK3 FOXA1 ZXDC OXSR1 SPTB SERINC1 ARHGAP5 OR52H1 MAL2 BIRC7 GK5 CCNB3 NEK1 MIB1 HM13 PXMP4 MYH2 PNLDC1 ATAD2B TIMM21 KLHL13 ABCA4 GREB1L OTOF IL17RC LHX1 PPP2R2A ARSG PRKG1 TENM2 LRFN5 SGO1 DSP ADAM2 IL9R ZNF630 RBM24 SRGAP3 DENND6A LBH EPHA7 EBF2 NUP210 TICAM2 EPPK1 RPS6KA5 FAM9A DLC1 VWCE E4F1 JPT1 TNR EPHA5 LONRF2 VAMP1 PPARGC1A ZNF280D KSR2 SMARCA5 YPEL4 HERC4 SRFBP1 RPGR HDAC9 SLIT2 MXRA5 MARCO PTPRN DDR1 TMEM63B POPDC2 YY2 NCOR1 GALNT17 TRIP11 PCNX4 TRIO AMBN ZNF98 ARHGAP6 ITGA4 HFM1 NEDD4 LARP4B TENT2 ARID2 CR2 DENND3 DOK3 GABRR1 TNFRSF10C ZC3H3 MEN1 CCZ1B PYGO2 DNAH2 RAB33A LAMA3 EPB41L2 GPRC6A CTSB H1-4 FKBP14 KAT8 IGSF8 GPR52 SCN1A TPM3 DCAF5 ADAM20 WDR59 CHD1 MYO18A INTU FCRL5 ALOX15 HAUS3 SPART CTNND2 STARD9 GRIK2 FLG2 MEIS1 CA12 GATA3 UNC80 SLC44A4 NUP35 PDE11A FOXRED2 SVIL SEC31B PPP1R12A PPIB IMPG1 GSE1 KANSL1 PIK3CA OR2B6 NHSL3 ADCYAP1R1 BLTP1 ORC4 GK2 IQUB TXLNG TRPM3 MEIOB CFAP157 APRT FAM76B ATP2B1 CFAP44 XKR9 BUB1 PCDH10 SYT16 EFCAB6 ABCF1 ALDH3A2 NRDC IGF2R SCRN2 THEM5 APC LYSMD2 FAR1 DNAH7 NCSTN AP3B1 SLC6A2 VAMP2 UGT2B28 TUBGCP6 C10orf53 NME7 CNST SUPT16H TNN SENP7 INSRR TRPC4 IL11 HSPH1 CNTN1 F13A1 CSTF2 MIA2 TTC12 DARS1 MT-ATP6 DLG4 ARID3B NEO1 ZNF718 IL12B LRRFIP2 ITGAE PZP ADRA1B REL PALB2 ZNF14 USF3 ECM1 OR5F1 SORCS3 CTBS TRPC3 ENOX2 OTULINL DIP2B COPS7A SERTM2 ZNF652 LRRC37A2 DYNC2I1 NTRK2 OGG1 LRRC17 CD33 CUBN PDZRN4 SND1 TASOR ZNF560 TTBK2 NAA10 VPS13C OR1L4 SLC45A3 STK3 LARP4 MYO7A ASAH2 SLC4A2 MYH7 DNAI7 WDR45B ZNF655 ACOXL CNOT12 KRT9 ZFP28 SCN10A JAKMIP2 XDH DLGAP5 PAK2 SREBF2 EEPD1 CLIP1 ANKH ST3GAL3 SCN7A LYST C19orf81 HMG20A GSTA5 ICE1 TPX2 TTC31 SYT8 NLRP5 HRH3 OR11A1 MGAT5 TPST2 ZNF516 LAMC2 ENTREP3 WDR6 BOD1 DAP3 OR4N4 PAX4 NINL MT-ND1 WNK1 SLC23A1 TANC2 SNAP47 DUSP1 CEP350 EHMT1 ADGRG4 TRPM7 KCNH7 TAL1 CACNA1I SUSD3 FEM1C SERPINA7 PSG11 RAB6A ZFP62 CCNH ZNF292 PGLYRP2 SNRPB SPICE1 MYCBP2 KIAA0040 FRMPD1 LRTM3 IFFO2 RAF1 UTP4 BEST2 AHNAK2 LRP1 AREL1 UBE2E1 SF3B1 NEURL1 HORMAD2 LSMEM1 BTN3A1 DDX20 AKT2 PMS1 ANAPC2 CES1 ARMH1 MT-ND5 FGF5 GALNT12 SLC6A6 DCAF8L1 MYEOV ZNF599 MKLN1 DLG1 CCDC146 GABRA2 CHAF1A PCF11 SCARF2 CHRM4 MASP1 CDH1 RYR2 SMG1 MON2 HHIPL2 PRLR DHX15 ARPP21 MATN2 ERBB3 KMT2C RIMS1 DYNLT2 SGK2 MT-CO3 LTN1 ZDHHC8 PHEX SNX11 CEP162 PTCH2 KMT2E KCNK5 CHIT1 SAGE1 PDE6C MCF2 CBLC SPATA17 HDAC7 MCTP1 MEFV HNRNPLL TMEM38B TFAM PAPLN EIF4A2 IDE SP2 HSPD1 MT-CO1 DST KIF27 ABLIM1 FLG BLZF1 ERBB4 TENM1 CAMTA2 BTBD18 SLC35B1 DECR1 STAT2 CDC25B HMGCS1 CD1C CYP2C19 CAPN6 ETNPPL SPEG MLH3 GHDC CACNG3 HARS2 SH3TC2 TAAR1 DHX9 OR6V1 PDCD11 CRYBG3 THBS3 RASA2 HECTD1 CHODL HTR1D ABCC11 VAX1 HTR1A ADAMTS6 PASD1 U2SURP MPP1 HELT ITM2C CCT6B CUL7 TENM3 PLPPR3 RPTN ARSD ZNF236 MRGPRX1 BDP1 BRD7 OLFM3 PEX16 HBB DMBT1 RUNX2 DYNC2H1 PPRC1 CNOT10 KPNB1 KIAA0825 CDH9 CCDC83 LRRK1 MANF TMPRSS6 ZNHIT2 CHD4 BCOR ZNF573 GARIN3 ASH2L RABEP1 FAM120B LOXHD1 SLC16A14 RCE1 ZNF780A ZNF134 RUBCNL ZNF8 GLYR1 CP SIX5 FARSB CYP2B6 AKR1E2 SP4 ANKRD31 PAGR1 TMEM26 STXBP4 STAG2 PEF1 PICK1 CD14 FMO5 RBM14 ARHGEF10 LIMK1 GIPC1 WASHC2C SACK1F CAPS SYT7 MT-ND3 MAP7 ZNF804A DUOX2 FAM110C ZNF544 MDN1 ACTL6A ZCCHC4 SLC2A14 NAA11 MBD5 CREB3L2 SLC22A14 TAF1B PLA2G4A CUX2 PSMD1 NRSN1 CAGE1 SAC3D1 TM9SF1 SLC6A12 DNAH8 CELSR1 MUC5B CCDC13 DRC7 UTRN SLC9A3 EPG5 MYH10 DLG2 TSPAN4 BTD SDR42E1 PTF1A HTR3E MC5R SPOCD1 TMTC2 NIT1 LRIG2 GSDMB KIAA1549L MS4A12 MCF2L2 ZFYVE27 UFL1 MT-ND2 RUNX1 PRDM9 SYP STX11 TGIF2LX TMEM130 UBE3C ZNF385A TRPV5 SDS KCNQ1 TBX3 AADACL3 NECAB2 USH2A ADAMTS9 RAPGEF4 PPFIBP1 EHD1 EFCAB8 MYO3A ABL2 CXXC1 GPR26 MARCHF10 SLTM PDZD8 CCDC40 RASAL2 ANLN ROCK1 FBN3 ZDHHC21 SEC61A2 ADGRF5 NLRP2 ZNF835 CCDC91 MT-ND4L ZNF415 TRIM69 LRFN2 MUC17 DLX5 MED26 PFDN5 HSPA13 FBF1 PLA2G4D MAP4 OS9 TBC1D28 SPSB3 COBLL1 PCDH15 ATR SHANK2 MAP3K4 KLHL8 JUN ATP1A3 STPG1 STC1 FSD2 OR6K6 UNC5C PHOSPHO2 ENO4 SPATS1 SUCO FAM3B SLC5A2 AGT PLXNA2 CACNA2D1 CTF1 DMTN BICC1 FER1L6 CAPN2 CD207 HACE1 NR1I3 GABRA3 BEND7 NF1 OR4C15 DOT1L LAMB4 PCDHA12 DNAJC18 HERC2 COL2A1 KLK6 COL22A1 XPO4 NPM3 SHLD2 BEND3 CLDN18 PUF60 LEO1 USP42 PRSS8 CCDC18 ARID1A OPTC C9orf43 SRRM2 SPG11 ACTA2 SORCS1 MYO7B CCDC50 NOC3L ZDHHC20 ZNF385D ECE2 IL1R2 MACROH2A2 PNLIPRP2 SORBS1 KIF13B STAB2 SLC25A3 OSBP2 SYNE1 CADM2 HCAR1 BARD1 SPATA31E1 CARD6 CDC42EP3 SLC25A13 HSPA9 OTUD5 PHF23 ERICH5 ERCC6L KL COQ10A LARP7 RGL1 SCAND3 MLLT3 PTPRQ GPRASP1 PTPN11 PLK4 BUD31 UHMK1 KRAS OTOGL SPATA31H1 ZNF609 BPIFC LAMA2 ZNF626 CTCF C22orf23 FSHR ANKRD18A FOLH1 L2HGDH ANXA2 SULT1B1 PPP1R42 KIF26B EMILIN3 NDC80 FBXO11 PCSK5 HGSNAT NKD1 MED12 KDM5A PP2D1 MUC12 CYP7A1 PTPRD CPNE9 CXCL9 CSRP2 MUC22 LIPH HIVEP3 ZDHHC23 CCSER2 POU2F3 SCN9A MAP2K4 CCAR1 PER1 CCDC112 ERCC5 TP73 AHNAK ACP6 RAB3GAP1 ZBTB37 MAP3K1 ELF4 MAP3K12 HDX PTGES3L-AARSD1 CLPB HYDIN SLFN14 SEMG1 ACSL6 CCNT2 ATAD5 DMAC2L OCRL CTPS2 CSMD1 FERMT2 STAP1 MMP20 PARD3 CDC7 EIF4G2 ARHGAP25 MAGEB4 MPDZ MAMSTR JAKMIP3 ZNF490 TCF7L1 RYR3 ZNF81 COL12A1 KHSRP TRAF6 SRSF7 KAT6B BNIP3L TBC1D23 RPP30 ZNF462 LRRC28 ZNF431 CEP104 LRP1B FBXW7 DYTN NDST2 HERC1 PHLDB1 PAN2 CDC25C MPHOSPH8 ETFDH OR2M2 TBX1 ZNF592 ACAN GGA2 COL1A1 TRIM22 ARHGAP39 PTEN NUDCD3 PDE1A ERCC6 BRCA2 GDPD2 C10orf143 GPR85 MED13 RALGPS1 ALKBH8 SYBU TOGARAM1 CNTNAP4 SERPINA5 AP3D1 SLC4A10 PCLO TFAP2A ESR1 SMYD2 ULK2 DSC2 RFC5 ILF2 WNT5A TTLL5 C20orf173 PARP8 GCFC2 ZNF549 ADAMDEC1 RPS2 MBIP SNRNP70 CERKL IRX4 TAF4 KLHL27 SNAP25 SELENON CHRM2 ELMO1 DNAH9 LIG1 HKDC1 CSAD TBC1D30 ACSM6 STAG1 ACSS1 SMC6 NDC1 CMYA5 CRYBB3 CEP120 TMEM260 DENND2C LRRC73 BCAS3 ANKRD50 DNAJC8 ZCCHC8 ATP13A3 PSMG3 LEMD3 ATN1 LMNA ADI1 ETV3L ZFHX3 GBF1 FAT4 ZFHX4 SH2B1 PPIL1 PDZD2 SCD5 CLIP2 RIF1 ADGRL2 ELF2 RAB11FIP5 TIAL1 CSMD2 HIP1 CDK12 CALD1 LENG8 RB1 CHRDL1 FYTTD1 ERC2 SPI1 TTN NTNG1 ANKRD24 CACNA1D MT-CO2 PFKM DOCK11 DYNC1H1 PUDP DNHD1 DMXL2 OAS2 MAP9 CXCR2 GAS2L3 PEX3 NYNRIN PURG ITSN1 CEP192 ANK1 SLC13A1 MYO5A DPP3 FAM149B1 RPUSD1 DYRK3 INHBE HID1 TAS2R8 PCDHA5 MFHAS1 DNAH5 CTTNBP2 MYO1E SNX5 PCDHB1 PRKCB SNTG1 STX12 ZNF534 SV2B NUP88 SMCHD1 CDC40 SLC67A2 MET ZNF442 ZNF57 TLN2 ITM2B BNIPL SSH3 LRRC39 CREB5 MAGEA12 KLHDC3 CBFB ACADL CHFR MT-ND4 MTERF4 WAC NPEPPS TTLL11 BIRC6 CCNDBP1 PRDM15 MYEF2 LDB3 GLUD2 INTS5 NSD3 APP SNX27 ZDHHC5 TBCK IVNS1ABP COL18A1 HARS1 USP28 INTS7 ABCB5 STK4 VPS45 VPS53 LXN IER5 SLX4IP XIRP2 NEB P2RY10 ISM1 NUAK1 UCHL3 HDC FAM135A NCAPD2 CYFIP1 RB1CC1 KDM5C TLCD2 GRIA4 SCFD1 PPFIA2 ZC2HC1A SRGAP1 OR5H2 ARHGEF4 KIF20B B4GALNT2 CEP85L USP26 LRIT3 TAPBPL SPTA1 ANKRD36C SIDT2 MXD3 DYRK2 HSF5 PDGFRA ACOT4 CNTLN SYNE2 COL14A1 CLASP2 COL28A1 AFF3 CCDC82 IGSF1 SERPINI2 TERB2 PRKD1 DNAAF10 SPTBN5 SVEP1 SYNDIG1L TRHDE DCSTAMP DOK2 CYP8B1 MUC15 CTBP2 FASN MYH8 TMEM71 SPATA22 COL19A1 LIPF PTGIS MYOM2 ZNF410 PROS1 STOML2 TRIM51 C3AR1 OR13A1 FHDC1 DNM2 ZMYM6 RESF1 PHF2 DMD TLR1 KMT2D SNX25 CWC22 MAP3K5 CPVL SCN8A POGLUT2 EIF3M FBXO43 RASSF6 TIGD2 GMEB2 MAGEH1 FAT2 SV2C TYRP1 SCARA5 WDR70 ADCY10 OR7D4 GABRE ADAMTS20 UNC13C NT5C3A AOX1 MICU3 MUCL3 CATSPERT THBS1 WDFY2 COL11A2 GAPT FAM162A SF3B2 SCRIB OR51F2 TMEM132D SLC23A2 MSH6 SLC6A5 ZNF337 DNAJA1 ZNF780B PALM2AKAP2 SMPD4 ZNF582 MCM2 PCDH12 TNMD BRAF RGS7BP TXNRD1 SLC2A12 MEIOC UACA IPO7 SCN11A EFHB SLC39A5 OR4M1 OR2L2 RPA1 MAN1A1 R3HDM2 RPS6KC1 DNAJC28 AARS1 ZNF711 LY75 ADGRG6 MEF2D TBC1D16 MARK2 FRY YOD1 INSYN2B OR10A7 MAPK11 MT-CYB FYB2 DCAF1 FBL NCOA3 TGM4 ACSM1 SIGLEC10 GRAMD1A PRR11 RPS20 NFRKB CPSF4L KPNA6 SIGLEC12 FCRL1 NLRP10 AFF1 B3GNT5 CHKB CAPN5 ACACA TMPPE RNF19B NBEAL2 SLITRK3 PHC3 SLC44A2 SCN3A ZNF765 SYDE2 GYS2 BRCA1 NFIB CTAG2 GLB1L3 OR2T33 RPGRIP1 ELOVL4 ADAMTSL3 CASR LCLAT1 PRPH2 CDH12 HPCAL1 GTPBP2 NCAN ITIH1 INVS OR6C1 KALRN OR13C9 SLC27A6 F11 ZFP90 IL18 BLTP3B VEGFD CUL5 GPR142 SLC22A10 MIA3 EPHB4 BCL2L14 ZNF140 SCAF11 HMCN1 GLG1 ZNF251 MSRB3 ARL8B MYH7B FAM120A CD101 DNAH6 SLC6A3 MALRD1 GJB4 MYH1 TMEM178B GOLGA8Q POLR3A PKD2 OR10G9 KIAA0408 KYAT1 OBSCN SLC4A7 KRTAP19-8 AMIGO1 KANSL3 TAAR5 PAN3 SAMD9 MIER3 KIF21A N4BP2 DCLK3 MYH15 ZNF547 DVL3 SENP2 CNTNAP1 H2BC5 ZNF572 CARD11 TUBGCP3 SPPL2B GRIN3A CEP295 TIAM2 ADAMTS13 ADGRL1 NAPEPLD KDM8 ARID4B ALMS1 YES1 CIZ1 TEX14 TMCC2 SACK1D ERBB2 CLEC7A RANBP17 UTP20 PLB1 PFDN4 SEMA5A OC90 STRC PRKAG2 SGPP2 TP53 PDC CCNI2 NUDT22 PSD3 CHD7 SLC9A4 DHCR7 CCDC70 GPS1 WDR35 PLPPR1 ZNF521 ZNF648 PCARE ARHGEF9 CLVS1 PLPPR4 COLQ CELA1 COL4A4 MAP4K4 VMP1 ULK4 TSPOAP1 ZGRF1 CROCC DYSF FREM2 SH3RF3 GCHFR BRD4 YTHDC2 TLR7 CHGA RUFY2 ZNF354A REST METTL25 CNGA3 POLE FSTL5 EFEMP1 LY6K ZIM3 RELN MTOR PDE6A DPYD AGPAT3 PIWIL1 PDIA3 CCNG1 METTL6 KCNS3 AADACL2 BPTF NEFM MBP CBLN4 SLC32A1 BBS2 XKR8 ZNF610 RSPO1 NUP188 SLC4A1AP TMEM98 LRRC37A3 BTLA MYT1L CEMIP2 SEL1L3 KHDRBS3 CCDC51 PRKD3 TNKS2 NAGK NFIA KIT POLQ NLRP13 ZFC3H1 EEF1AKMT2 PHACTR4 REEP6 CLEC4F AGBL1 EFCAB5 FLNA CACNA1F OCA2 FAM111B ACTRT1 DCAF4 NANP CECR2 KLK11 PLXNA4 SOX10 FSIP1 SPHKAP APAF1 SAT1 SBNO1 NNT ARFGEF2 ZBTB18 CCNC ARHGAP31 CCND2 AFF4 RNF6 NRBP2 CLCN3 AADAC TM4SF18 SETDB2 SPATA31D1 TGFBR3 ZNF623 TOPAZ1 C3 EML6 GOLIM4 PSD GABRR2 MVP WDFY4 FNBP1L TRMT13 SLC6A15 PRR14L ERAP2 LRRC69 TXNRD3 ARNT WDR64 TADA3 CSMD3 BEND6 DIAPH3 C2CD2L HS3ST4 ABL1 ABCA13 MTTP TAS1R3 BRD8 HUWE1 TEX15 HTR3B MIXL1 SALL4 GULP1 MAGEB16 AFDN MROH9 SLC25A5 CIART RABL3 DOCK8 POLA1 PLEKHS1 RPRD1B CCP110 HAS1 OLFM2 PPEF1 JAKMIP1 DHFR2 MAP2 ATP1A4 CADPS COL4A5 ITCH ZNF556 LVRN PRDM1 ALOXE3 ZSWIM3 TBC1D24 HIVEP2 NUTF2 TP53BP1 GMIP WWP1 CDKN1B SHISA5 ARMC10 PCM1 ENO1 EIF4G3 ACP4 EMSY MROH7 KCNA2 GABRB3 ARAP3 MBTPS1 RFX4 EMB HNF1A LRBA OR5B3 ATP8A2 AHRR SYT2 HDLBP ZMAT3 DOP1B DNAH12 PLA1A C8orf34 TRPS1 ROBO3 FOXQ1 STAT3 DDX53 ATF4 NUDT10 FRMD6 COL6A3 RRP36

Column: ncomms12498-s7.xls-Sheet1-Unnamed_1
Caption: Supplementary Data 6Gene fusions detected using INTEGRATE
Genes (160): BANK1 F8 PLPBP JARID2 EPS8L1 RNASE10 QRSL1 DCDC1 ATL1 STARD13 COL3A1 RPL28 UBR5 RNF4 ANKLE2 ACTN4 CLTC ARHGEF17 SNRPE PAN3 PRKCH SORT1 CD63 AKR1C8 SP100 METTL15 PPFIBP1 XRRA1 PPP1R13B CTDSP1 PAIP2B RCE1 CLSTN2 UBAP2L HSPA9 KSR1 SAFB PLAA GXYLT2 RPS21 GRIK4 DEF6 USP18 PHF20L1 MFAP3 TOM1L1 FBXL20 USP12 COMMD7 IFRD1 MVB12A DHX15 SSH2 TIAM1 ZFX TRPM4 TPCN2 MFHAS1 RPS18 RPL6 SPATA20 RUFY2 CCDC32 FAM124A GLIS3 RPS27A CLU NUP50 NUMB ELP3 KRT19 SMG6 PBX1 SLC44A3 ADAMTSL3 TTC3 PAK1 POTEF TNKS TMUB2 CLMN CTSB SCGB2A2 GDPD5 HOXC6 AHCY MED25 GIGYF2 TRA2B NMT1 PRICKLE1 ACTR5 IFI6 ZNF736 NHS PFDN4 SELENBP1 CATSPERB IQCH YTHDF3 ACAT1 APLP2 USP32 KRR1 TRPS1 ZNF276 RPS8 B9D1 CARD8 RUNX1 SLC66A3 MYOF MBOAT1 LPXN HARS2 LRP5 SULF2 EEF1D RNH1 TRIM28 RNFT2 AAMDC BRD7 COXFA4 HEATR3 MMP16 NPEPPS TM4SF19 AFF1 RERG ETFRF1 B2M ADSL UMAD1 TOP6BL GARNL3 POLR1D NCOA2 ARHGAP18 ZIM2 LETM1 ABCB10 PPFIA1 NUP214 TEX2 IFI16 ZNF473 TP53 SSR4 RFX3 SCGB3A2 UBALD1 MFSD11 CCDC25 EBAG9 EEF1A1 CHCHD5 CHCHD3 RAP1B PPCS

Column: ncomms12498-s7.xls-Sheet1-Unnamed_2
Caption: Supplementary Data 6Gene fusions detected using INTEGRATE
Genes (134): METTL9 EXOSC7 CYP3A5 ODF2L LGALS9C SMARCA2 ZMAT2 UBXN11 PLGLB1 FLT3 CYP24A1 SREBF1 RPS11 RPL13 SLC29A4 CA5B GAS7 SEC22B WDR62 HNF4G FAM193A PRMT1 RNF170 ACOT6 GLCCI1 RPL4 BNIP3L CFAP144 RPS29 NRG1 ZNF345 WDR91 HS3ST3A1 RPRD1B B2M RPL35 RETSAT AIDA ANKRD40 SEC24D AREL1 CLIC4 CBX3 HOXC4 SPDEF COL3A1 FAR2 RPL13A GNAS CFLAR LINGO2 PPFIA1 RPS3 KCNJ16 PPFIA2 AP1M2 ASH1L KLHDC2 RABAC1 PPP4R2 UQCRB CYP4F22 KCTD6 TTI2 GALNT10 TMEM50A TMEM120B GZMA TPST2 NAIP SNORC COX6C SHANK2 DYNC1H1 RPLP1 LSMEM1 UBE2D2 LRTOMT ATG5 CTTN NAP1L1 FYRD1 PHF14 TPM1 MYO18B AHI1 STAU1 CCDC30 WAC YJU2 NATD1 HSPB1 COL1A2 CEP112 ATF6 RFX2 TSC1 TECPR2 ZPBP ENSA ULK2 WDR20 HNRNPH1 ZFHX4 IGSF1 EIF2S2 NMT1 PTGR1 SGSM3 FAM193B KPNB1 LGALS1 ALDH3A2 BICDL1 DCHS2 EEF1A1 ATP2B1 NRF1 BSCL2 SERPINH1 UBALD2 RAVER2 CDC42EP2 TWF1 SDCCAG8 RSL1D1 CLNK SIPA1 RPL27 CD68 NME1-NME2 DISP1 PARP4 MIA3

Column: ncomms12498-s12.xls-s10_Breast_Cancer_gene_List_Kom-Unnamed_1; ncomms12498-s12.xls-s10_Breast_Cancer_gene_List_Kom-Unnamed_6
Caption: Supplementary Data 11Mutations detected in targeted sequencing of extension cohort
Genes (81): SMG1 AKT2 PPP2R2A NCOA3 KMT2C KMT2A NOTCH4 MAP2K4 TGFB2 MAGI3 CDH1 TAB2 FOXC1 PTEN FOXA1 MYBL2 NCOR1 BRCA2 NCOR2 PRLR MDM2 PIK3R1 BRAF KRAS GATA3 LTK AKT1 AGTR2 CAV1 RELN ARID1A TBX3 MDM4 MAP3K4 NF1 MED12 MTOR RB1CC1 KIT KMT2D MAP3K13 TAB1 ERBB2 ERBB3 PDGFRA CASP8 JAK1 MET CDKN1B PIK3CA ARID1B CSF1R TGFB1 BRCA1 CBFB DDR1 BIRC6 LYN ATM MAP3K1 INSRR PRKDC CTCF MYB FZD7 SF3B1 JAK2 XBP1 FBXW7 SMARCD1 PIN1 ESR1 RERG MTAP ERBB4 RB1 RUNX1 TP53 ATR AURKA AKT3

Column: ncomms12498-s13.xls-s11_Sheet1_tsv-Unnamed_8
Caption: Supplementary Data 12Differentially expressed genes between responders and non- responders
Genes (60): RB1 TP53 ATM ARID1A INSRR TBX3 KMT2D SF3B1 KRAS BRCA2 SMG1 ATR ERBB3 FOXA1 KMT2A KMT2C PPP2R2A RUNX1 PIK3R1 AKT2 RELN PDGFRA PIK3CA NF1 BIRC6 KIT MAP3K1 NOTCH4 ESR1 RB1CC1 MAP3K13 BRCA1 MED12 ARID1B MYB CAV1 PTEN GATA3 AGTR2 MAP3K4 CTCF NCOR1 AKT1 FBXW7 XBP1 ERBB4 BRAF CBFB LYN PRKDC MTOR PRLR NCOA3 CDKN1B CDH1 ERBB2 MAP2K4 NCOR2 TAB2 CSF1R

Column: ncomms12498-s10.xls-Sheet1-Unnamed_7
Caption: Supplementary Data 9Subclonal VAFs
Genes (5): INSRR BRAF PIK3CA BIRC6 KMT2C
